Source: Rummagene, which extracts columns of genes from supplementary tables. Genes are given as human symbols even where the study used another organism, and not in the table's order.

Genes (814): A3GALT2 ABCA8 ABCA9 ABHD16B ABHD2 ABTB3 ACAT1 ACLY ACP4 ACSF3 ACSL5 ACTBL2 ADAMTS19 ADAMTS9 ADAMTSL5 ADCY3 ADH1A ADH4 ADH6 ADO AGAP2 AGAP5 AHR AKAP6 ALDH1A3 ALDH3B1 ALDOA ALLC AMN1 AMOTL1 ANG ANKDD1A ANKRD11 ANKRD12 ANKRD18A APOBEC3A APOBEC3B AQP2 AQP5 ARHGAP15 ARHGAP31 ARHGEF35 ARID1A ARIH2 ARNT2 ASB18 ASRGL1 ATP10B ATP13A3 ATP2A1 ATP5PO ATP6V0E2 ATP6V1B1 ATP8B1 ATPSCKMT ATXN2L ATXN7 AXL B4GALT6 BAALC BABAM2 BBIP1 BBOX1 BCAN BCL10 BEND7 BLK BNC2 BRINP3 BRMS1 BRPF3 BTBD1 BZW2 C11orf87 C1RL C21orf91 CABLES1 CAND2 CAPN9 CAPS2 CARHSP1 CARS1 CASK CCAR2 CCDC102B CD36 CD48 CD68 CDAN1 CDC27 CDH13 CDH2 CDH3 CDK14 CDK5R2 CDK5RAP3 CDK6 CEACAM16 CEACAM19 CEBPB CEMIP CENPS-CORT CEP164 CERS2 CERS5 CFAP44 CFAP70 CFAP97D1 CHAF1A CHD4 CHKB CHMP1B CHSY3 CIBAR1 CKAP4 CLDN10 CLDN14 CLEC18C CLIP3 CMA1 CNIH3 COCH COL23A1 COMMD10 COTL1 CPB2 CRACR2A CREB1 CRNN CSNK1D CSPG4 CSRP3 CSTPP1 CTAGE8 CTBP2 CTDSP1 CTIF CTNNA2 CTSD CTTN CTU2 CUL1 CUL5 CXCL14 CXCR5 CYP17A1 CYP2U1 CYREN CYYR1 DCDC2C DDAH1 DDIT4 DDX11 DDX39B DENND6A DEXI DGKH DHCR24 DHCR7 DHRS13 DIPK1B DKKL1 DLEU7 DLGAP1 DLGAP4 DLX6 DNAAF3 DNAH5 DNAJB4 DNASE2 DOCK6 DOT1L DPP4 DPY19L3 DPY19L4 DRC11 DSC1 DSC2 DSG2 DUSP8 DYNC1LI2 DYRK3 E2F8 ECH1 EDNRB EDRF1 EFCAB5 EHBP1 EIF2B2 EIF2B4 EIF2B5 ELMOD3 ELP4 EMC1 EMX2 ENO1 EOGT EPC1 EPCIP EPHA2 EPHA4 ERICH3 ERP29 ETS1 ETV5 EVA1B EXOC3 EXOSC10 EXTL2 F2R FAM107A FAM135A FAM13A FAM168A FAM174B FAM20C FAM53B FAP FAR2 FBP2 FBXO16 FBXO24 FBXO25 FBXO30 FEZ1 FEZF1 FGF1 FGF13 FGFR1 FHAD1 FKBP14 FLG FLG2 FLI1 FLNB FMC1-LUC7L2 FMNL1 FOXD3 FOXN3 FOXP4 FREM3 FRMD6 FSIP2 FSTL5 G2E3 GALNT2 GALNT7 GAPDH GAS6 GATB GBX2 GCSAML GINS4 GIPC2 GJA9 GJD3 GLE1 GLIPR1 GLS GMPR GNA15 GNAL GNAO1 GORAB GPAT4 GPC6 GPR55 GPR61 GPRC5D GRK6 GRM7 GRPEL2 GTF3C2 GZMB GZMH H1-10 HACL2 HDAC11 HEATR4 HEBP1 HECW1 HECW2 HHIP HIGD1C HLTF HLX HM13 HMGA2 HMGCR HOXA1 HOXA10 HOXA11 HOXA3 HOXA4 HOXA9 HOXB2 HOXB3 HOXB4 HOXB5 HOXB6 HOXC11 HOXC6 HOXC9 HOXD1 HOXD3 HPN HRNR HSD17B12 HSF1 HUS1 HYOU1 ICA1 ICAM1 ICAM3 ID2 IDI1 IDI2 IER2 IER5L IGF2BP1 IGF2BP2 IGSF22 IGSF23 IL17D IL21R IL6 INTS3 IQCK IQGAP2 IRS4 IRX6 ISLR ITFG1 ITGA1 ITGA10 ITGA6 ITGAE ITGB2 ITGB3 ITSN2 JAKMIP2 JDP2 KATNIP KAZN KCNE2 KCNIP2 KCNJ10 KCNMB2 KCNQ1 KCTD13 KDM4A KIAA2012 KIF23 KLC2 KLHL29 KLRC4-KLRK1 KLRK1 KRT23 KRT37 KRT39 KRT86 KRTAP5-1 KRTAP5-2 LAD1 LAP3 LARS1 LBX2 LIF LIFR LIMD1 LINGO1 LIPI LIX1L LMLN LMNTD2 LMOD1 LOXL4 LPIN2 LRATD2 LRP11 LRP2BP LRP4 LRRC37A3 LRRC59 LRRC8E LRRK1 LUC7L2 LY6K LYPD1 MACROH2A1 MAD2L1 MALT1 MAMDC2 MAP3K1 MAP3K14 MAP3K4 MAP9 MAST4 MATN1 MAX MBNL3 MBP MCM3AP MCPH1 MDC1 MDN1 ME3 MED8 MEIOC MELTF MFAP3L MIB1 MICAL2 MID1IP1 MINAR2 MINDY2 MKLN1 MMADHC MOCS2 MON1A MORC3 MOSMO MPDU1 MPND MRC2 MRPL4 MRPL44 MRPS22 MSC MST1R MTHFD1 MTO1 MTRFR MUC12 MVB12A MX1 MYADML2 MYCBP MYH11 MYH13 MYH14 MYL12A MYL9 MYOM3 MYOT MYT1L NAMPT NAXD NCAM1 NCBP1 NCBP2 NCOR1 NDUFV2 NECTIN2 NEFM NF1 NFE2L2 NFE2L3 NHSL1 NKAIN4 NKD1 NKTR NOL10 NPRL3 NQO2 NR2F2 NRDC NRP1 NSRP1 NTM NTSR1 NUP153 OAS1 OAS2 OAS3 OAZ3 OBI1 OCA2 OGFOD1 OR10R2 OR2A42 OR2A7 OR52B6 ORAI2 P3H2 P4HB P4HTM PABPC4 PABPC5 PACRG PANK2 PAPLN PAPPA PAQR5 PARP11 PARP2 PCDH9 PCDHA1 PCDHA2 PCDHA3 PCDHA4 PCDHA5 PCDHB10 PCDHB11 PCDHB16 PCDHB9 PCGF3 PCOLCE PDE2A PDK1 PDPK1 PDPR PDXDC1 PELI1 PELO PENK PER2 PGAP4 PGCKA1 PHB1 PHC2 PHLDA1 PIEZO1 PIK3C2B PKD2L2 PKP4 PLA2G4E PLA2G6 PLAC8L1 PLCH1 PLS3 PLXNC1 PMEPA1 PMP22 POU2AF3 POU4F1 PPFIA1 PPFIA2 PPM1A PPM1B PPP1R14B PPP1R15B PPP3CC PRAME PRAP1 PRICKLE2 PRKAG2 PRKAR1B PRKCH PRKCZ PRKD1 PROX1 PRPH PRR11 PRR7 PRRT3 PRTG PRUNE2 PSG11 PSG2 PSG5 PSMD6 PSMF1 PSPC1 PTCH1 PTOV1 PTPN5 PTPRC PTPRN PVR PYCARD PYCR1 PYGB QTMAN RAB11B RAB11FIP2 RAB17 RAB38 RAB40A RAET1E RAET1G RALGPS2 RAP2C RASSF8 RAVER1 RB1 RBM33 RBM8A RCC2 RCN1 REEP5 REP15 REPIN1 RETREG1 REV3L REXO1 RFC5 RFPL1 RFX2 RGS5 RHBDL2 RIMS2 RIN1 RIPOR3 RMI2 RNASE4 RNASEH1 RNF145 RNF207 RO60 RPL38 RPS6 RPTOR RRM1 RUFY3 RUMY1 RUNX3 SACK1F SACM1L SAP30 SAPCD1 SAPCD2 SBF2 SCAND3 SCMH1 SCN1A SCN9A SCO1 SCRN1 SDK1 SEC24B SELENOP SEMA5A SEMA6A SEPTIN4 SERTAD4 SFTPD SGMS2 SH3D19 SH3TC2 SHMT2 SHPRH SIGLEC10 SIRPA SKIC8 SLC12A9 SLC16A1 SLC1A5 SLC25A19 SLC25A25 SLC35G2 SLC39A1 SLC45A4 SLC5A10 SLC5A2 SLCO4A1 SLCO5A1 SLFNL1 SLIT3 SMAD3 SMIM22 SMO SNCA SNRK SNTB1 SNX10 SNX27 SNX6 SNX9 SOD1 SORBS3 SP110 SP2 SPAG16 SPARC SPART SPATA32 SPRY4 SRGAP2 SRI SSPN SSRP1 ST20-MTHFS ST3GAL3 ST8SIA6 STAM STEAP4 STPG2 STPG4 STXBP5 SUN2 SUV39H1 SYN3 SYNPO2L SYT5 SZT2 TAF15 TAOK1 TAT TATDN1 TBC1D16 TBCE TBK1 TDRKH TEFM TEX14 TFAP2A THADA THAP8 THBS1 THBS2 THBS3 THBS4 THEM5 TIAM2 TIMP2 TINAG TIPARP TM4SF1 TMEM132D TMEM209 TMF1 TMPO TMSB15B TMX4 TNS1 TOMM40 TPM1 TPPP TRAF3IP2 TRDN TRIM16 TRIM34 TRIM41 TRIM47 TRIM6 TRIM6-TRIM34 TRIM7 TRNAU1AP TROAP TRPA1 TRPM1 TRPM2 TSPAN14 TSPEAR TTC19 TTC23 TTC23L TUBA1B TUBA1C TUBB TWF2 TWIST1 TXNRD1 UBA3 UBE2E3 UBXN7 UCK2 UCKL1 UFD1 UNC5B UNKL USH2A USP17L2 USP17L7 USP22 VCAN VPS9D1 VSTM2B VWC2L WASHC5 WDR81 WDR90 WNT5A WT1 WWTR1 XPO1 XRCC1 ZBTB46 ZBTB47 ZCCHC2 ZEB1 ZFAND2A ZFP28 ZFTRAF1 ZFY ZMYND8 ZNF12 ZNF143 ZNF165 ZNF217 ZNF260 ZNF277 ZNF324 ZNF337 ZNF420 ZNF432 ZNF446 ZNF511-PRAP1 ZNF512B ZNF529 ZNF544 ZNF571 ZNF688 ZNF689 ZNF775 ZNF785 ZNF790 ZNF793 ZNF836 ZNF862 ZNF875 ZNRF1 ZSCAN16
Column: media-3.xlsx-asRNA-sense_match-Unnamed_6

Paper: PMC11703152
